Paper: PMC4210469
Source: Rummagene, which extracts columns of genes from supplementary tables. Genes are given as human symbols even where the study used another organism, and not in the table's order.

Column: 12890_2014_Article_598.pdf-6-Gene
Genes (27): CTLA4 RAD50 CHUK TLR1 TLR4 JUN IL10 NGF IL13 IL1R2 CXCL8 CXCL9 SPATS2L IL33R MAP3K1 TLR5 IL18 TBXA2R LBP TLR3 IL7 IL18RAP CCL5 ADRB2 MBL2 IL4R IL20
